Paper: PMC7113372
Source: Rummagene, which extracts columns of genes from supplementary tables. Genes are given as human symbols even where the study used another organism, and not in the table's order.

Column: Table_1.csv--geneSymbol
Caption: The detailed information about the modulators roles in the triples could be found in **Supplementary Table S1**  Inferred QKI modulators and triplets’ information  Click here for additional data file
Genes (122): ABLIM1, ACIN1, ACOT9, ACSF2, AFDN, AFTPH, AKAP13, ANKRD10, AP1G1, ARGLU1, ARHGAP17, ARMH4, ATF2, ATG16L1, BRD8, CAMTA1, CCDC14, CCDC88A, CLTC, CNIH1, CTNND1, DCTN2, DCUN1D2, DLG1, DMTF1, DMXL2, DOT1L, ECHDC1, EHBP1, EPB41L2, ERBIN, EWSR1, FBXW11, FCGR2A, FEZ2, FGFR1OP2, FLNB, FMNL2, FNBP1, FNBP4, FOXN3, FOXP1, GABRE, GIT2, GOLGA4, GOLGB1, HMGN1, INCENP, KCNC3, LRRFIP1, MAGI1, MAP4K3, MAP4K4, MARK3, MBNL1, MDM2, MEAF6, MINK1, MLXIP, MTM1, NAE1, NASP, NAV2, NDEL1, NDRG2, NF1, NHSL1, NIN, NPHP3, NPRL3, NR2C2, NSRP1, NUMB, ORC3, PHC3, PHF3, PHKB, PHTF2, PICALM, PPP2R2A, PPWD1, PRMT2, PRPF40A, PRRC2C, PSMD12, PTPRK, RALGAPA1, RBM28, RBM39, RBM5, RBPMS, REV3L, RPE, RPS24, RUNX1, SBF1, SBF2, SEC16A, SELENOP, SETD5, SHF, SLC4A7, SLK, SMARCAD1, SMC4, SNX17, SRSF7, SS18, STIM1, TFPI, TMEM230, TMPO, TPM1, TRA2A, TRAPPC13, UBA1, UTRN, VCL, VPS26C, VPS29, YTHDF3, ZNF267

Column: Table_1.csv--geneSymbol_1
Caption: The detailed information about the modulators roles in the triples could be found in **Supplementary Table S1**  Inferred QKI modulators and triplets’ information  Click here for additional data file
Genes (1004): ABCA12, ABCA4, ABCA8, ABCB1, ABLIM3, ACAD11, ACADM, ACADSB, ACAN, ACAP1, ACHE, ACOT2, ACOX2, ACP3, ACSL4, ACSM3, ADAM19, ADAM8, ADAMTS14, ADAMTS15, ADAMTS16, ADGRF1, ADH6, ADORA3, ADRA2C, ADSS1, AGAP2, AGER, AGT, AGXT2, AJAP1, AJM1, AKNA, AKR1B10, AKR1C1, AKR7A3, ALDH1A3, ALDH1L2, ALDH5A1, ALDH6A1, ALPI, ALPK2, AMT, AMY2B, ANG, ANGPTL8, ANKRD29, ANKZF1, ANO1, ANO5, ANXA13, ANXA2R, AOAH, AP1G2, AP5M1, APBB1IP, APBB3, APEH, APOBEC3D, APOBEC3G, APOBR, APOD, APOL1, APOLD1, APOM, ARHGAP22, ARHGAP30, ARHGAP33, ARHGAP4, ARHGAP45, ARHGAP9, ARHGEF39, ARID5A, ARK2C, ARL4C, ARL4D, ARMH4, ARRDC2, ASAP3, ASB2, ASB9, ASPM, ATAD5, ATP11A, ATP1B1, ATP5F1B, ATP6V1A, ATP6V1H, ATP8B3, AUH, B4GALNT1, B4GALNT3, BAG1, BAIAP2L2, BARX2, BATF, BCAT1, BCKDHB, BCL11B, BCL2A1, BCO1, BDH1, BDKRB2, BDNF, BIN2, BIRC3, BIRC7, BLNK, BMERB1, BMP7, BMPR1B, BNIP3, BSPRY, BTBD19, BTC, BTK, BTN3A1, BTN3A2, BTN3A3, C14orf132, C16orf54, C1QA, C1QB, C1QC, C1QL4, C1QTNF1, C1orf162, C1orf210, C1orf226, C3, C4B, CA2, CA8, CA9, CACNA2D2, CACNA2D4, CADM1, CADM4, CALHM6, CAMKK1, CAPN12, CAPN5, CARD11, CARD14, CARD16, CARD9, CARMIL2, CAT, CATSPER2, CCBE1, CCDC150, CCDC74A, CCDC74B, CCDC85B, CCDC88B, CCL3, CCL3L3, CCL4, CCL4L1, CCL5, CCNL2, CCR5, CCSER1, CD2, CD27, CD300A, CD33, CD3D, CD3E, CD4, CD44, CD48, CD52, CD53, CD68, CD69, CD7, CD70, CD72, CD74, CD86, CDCA2, CDCA3, CDCA8, CDH1, CDH16, CDH24, CDH6, CDHR3, CDK18, CDKL1, CDKL2, CDKN2A, CDS1, CEACAM1, CENATAC, CEP43, CES3, CFAP221, CFAP263, CFB, CGN, CHD3, CHL1, CHST11, CHST13, CHST15, CIMAP1B, CLCN5, CLDN8, CLEC12A, CLEC18B, CLEC1A, CLEC2D, CLEC4E, CLK1, CLK4, CLRN3, CMTM3, CMTM4, COBL, COL17A1, COL1A1, COL23A1, COL27A1, COL4A4, COL4A6, COL5A1, COL6A1, COL6A2, CORO1A, COX4I2, COXFA4L2, COXFA4L3, CPEB4, CPNE7, CRACR2B, CREB5, CRYL1, CRYM, CSAD, CSDC2, CSF2RA, CSF3R, CSRNP3, CST7, CSTA, CTDSPL, CTF1, CTH, CTSW, CTSZ, CX3CR1, CXCL11, CXCL5, CYBA, CYBB, CYP26B1, CYP2C8, CYP2J2, CYP39A1, CYP3A5, CYP4A11, CYP4A22, CYP51A1, CYTH4, DCLK1, DCN, DDC, DDIT4, DEF6, DEGS1, DEPTOR, DERL3, DGKA, DGKD, DGKI, DIRAS2, DLL4, DNA2, DNAH1, DNAH11, DNASE1, DNHD1, DOC2B, DOCK2, DOCK6, DOK2, DOK3, DPT, DSCAML1, DYSF, EAF2, EBI3, ECRG4, ECSCR, EDA2R, EFHD1, EGFL7, EHD3, EIF4A1, EIF4EBP1, ELAPOR1, ELF5, ELFN1, EMB, EMILIN2, EMP3, EMX1, ENO2, ENPP1, ENTPD2, EOMES, EPB41L5, EPHA1, EPHB2, EPO, ERMP1, ESRRG, ETV7, EVI2A, EXOC3L1, EXOC3L4, EXOSC5, EXPH5, EYA2, F2RL3, FABP6, FAM151A, FAM171A1, FAM193B, FAM234B, FAM3B, FAM78A, FAM78B, FBLN5, FBLN7, FBP1, FBXL8, FBXO21, FCER1G, FCGR1A, FCHO1, FCHSD1, FERMT3, FGD2, FGFR2, FGR, FHL1, FHOD3, FILIP1, FLRT3, FLT4, FMNL1, FMO4, FOLR2, FRK, FUT6, FXYD1, GAB3, GABARAPL1, GABRA2, GAL3ST1, GALNT16, GALNT6, GAPT, GATA2, GBP1, GBP2, GCNT3, GDF6, GIPC3, GJC2, GLB1L, GLDN, GLTPD2, GLYAT, GMIP, GNA15, GNG7, GOT1, GPC3, GPD1L, GPHN, GPR35, GPRASP3, GPRC5A, GPRC5B, GPRIN1, GPS2, GPSM3, GRAMD2A, GRAP2, GRM8, GSAP, GSDMB, GZMA, GZMB, GZMK, H1-0, HAPLN1, HAPLN3, HAUS7, HCLS1, HCST, HDAC10, HEY1, HHLA2, HIBCH, HIF1A, HIGD1A, HIGD1B, HJURP, HK3, HLA-DMA, HLA-DMB, HLA-DPB1, HLA-DQB2, HLA-DRA, HLA-DRB1, HLA-F, HLX, HMCN1, HMGCS2, HOGA1, HOMER1, HOXA4, HOXA7, HPX, HS3ST2, HS6ST1, HSD11B2, HSF4, HSPA6, HSPB2, HSPB6, HSPB7, HSPB8, ICAM1, IDNK, IDUA, IFFO1, IFI27, IFI44L, IGFBP1, IGFBP2, IGLL5, IGLON5, IL10RA, IL12RB1, IL16, IL17RE, IL18R1, IL20RB, IL2RG, IL32, IL33R, IL3RA, IL4I1, INKA1, INPP5D, INPP5J, INSYN1, IQGAP2, IQGAP3, IRF1, IRF6, IRF8, IRF9, IRX3, ISG15, ITGAL, ITGAM, ITGAX, ITIH1, ITPR2, JAK3, JAML, JMJD7-PLA2G4B, JMY, KCNH6, KCNJ10, KCNJ15, KCNJ16, KCNK13, KCNK9, KIF13B, KIF20A, KIF2C, KIF4A, KIFC1, KISS1R, KITLG, KLHL17, KLKB1, KNDC1, KRT17, L2HGDH, LAIR1, LAPTM4B, LAPTM5, LARS2, LAT2, LCK, LDLR, LDLRAD2, LDLRAD3, LEF1, LGALS1, LGALS3, LGALS9, LGI2, LGR4, LILRA1, LILRB1, LILRB2, LILRB3, LIMD2, LINGO1, LMNTD2, LMO7, LMTK1, LNX1, LONRF2, LOXL3, LOXL4, LPCAT1, LRATD2, LRRC17, LRRC25, LRRC75B, LST1, LYL1, LYNX1, LYPD6B, MAGI2, MAGI3, MAMDC4, MAN1A1, MAN1C1, MAP4K1, MAPK11, MAPK12, MARCO, MATCAP1, MATK, MATN2, MBOAT2, MC1R, MCAM, MCF2L, MECOM, MEGF6, MEIS3, MET, METTL26, MFHAS1, MGARP, MICAL1, MISP, MKI67, MMUT, MNMIP1, MOB1B, MPP7, MRGPRF, MRNIP, MS4A6A, MSC, MSH5, MSI2, MSRA, MSX1, MTCL1, MTCP1, MTMR11, MTURN, MUC13, MXD3, MYBL2, MYH10, MYL5, MYO10, MYO1F, MYO1G, MYO5C, MYORG, MZB1, MZT2A, NAALADL2, NABP1, NBL1, NCF1, NCF4, NCKAP1L, NDC80, NDRG1, NDRG2, NELL1, NFASC, NFKBID, NIPAL1, NKG7, NLGN1, NLRC3, NLRP6, NMB, NMRK2, NNT, NOD2, NOL3, NOS1, NOTCH4, NOVA2, NPIPA1, NPIPB5, NPNT, NR3C2, NR4A3, NRP2, NT5DC3, NTM, NXNL2, NXPH4, OAS1, OASL, OGDHL, OLFM4, OLFML2A, OPHN1, OR2I1, ORAI3, OSM, OXCT1, P2RY14, P4HA2, P4HB, PABPC1L, PABPC4L, PADI1, PALD1, PAQR5, PAQR8, PARM1, PARVG, PBLD, PC, PCDH1, PCDHGC3, PCED1B, PCSK6, PDCD1, PDE1A, PDGFD, PDGFRL, PDIA5, PDP2, PELI2, PFKFB2, PFKFB3, PFKM, PGGHG, PGM5, PHKA2, PHYH, PHYKPL, PIK3R5, PILRA, PILRB, PLA2G4A, PLA2G4F, PLAC8, PLAC9, PLAGL1, PLAT, PLCB2, PLEKHG4B, PLEKHO1, PLIN2, PLOD3, PLXNA3, PLXNA4, PLXNB1, PLXND1, PNCK, PNMA2, PNPLA7, PODXL, POPDC2, POU2F2, POU5F1, PPFIA4, PPM1H, PRAM1, PRAP1, PRDM16, PRELID2, PREX2, PRKD1, PRLR, PROC, PRODH2, PRRG1, PRSS35, PRSS8, PRUNE2, PSAT1, PSMB10, PSMB9, PSORS1C1, PSTPIP1, PTAFR, PTCHD4, PTGER3, PTGR1, PTPN13, PTPN22, PTPN7, PTPRH, PTTG1, PXK, PYCARD, PYGO1, PYHIN1, QRFPR, QTGAL, QTRT1, RAB11FIP1, RAB15, RAB24, RAB29, RAB37, RAC2, RALGPS1, RANBP3L, RAPGEF3, RASAL1, RASAL3, RASGRP4, RASL12, RASSF4, RASSF8, RBCK1, RCN3, REC8, RELT, RERGL, RFLNB, RFX2, RGCC, RGS14, RHOBTB3, RIMKLA, RIOX2, RNASET2, RNF150, RNF207, RPL13, RPL35, RPL36A, RPS19, RPS6KA6, RSPO3, RUBCNL, RUNX3, S100A8, SAA1, SAMD14, SASH3, SBK1, SCAMP5, SCARB1, SCARF1, SCG2, SCG5, SCIN, SCN1B, SCNN1A, SCNN1D, SCOC, SCRN1, SCTR, SCUBE3, SEL1L3, SELPLG, SEMA3B, SEMA4A, SEMA5A, SEMA5B, SEMA6A, SEMA6B, SEMA6D, SERPINH1, SERTM2, SEZ6L2, SFRP1, SFXN2, SGK2, SH2B2, SH2D2A, SH2D3C, SH2D4A, SH3BGRL3, SH3BP1, SHANK3, SHROOM3, SIGLEC1, SIGLEC10, SIGLEC14, SIGLEC9, SIM1, SIRPG, SIT1, SLA2, SLAMF8, SLC11A1, SLC12A3, SLC13A1, SLC15A2, SLC15A3, SLC16A1, SLC16A12, SLC16A5, SLC16A7, SLC16A9, SLC17A1, SLC17A3, SLC17A4, SLC22A12, SLC22A15, SLC25A15, SLC25A25, SLC25A30, SLC25A4, SLC25A5, SLC26A4, SLC27A3, SLC28A1, SLC2A5, SLC34A1, SLC38A11, SLC38A5, SLC41A2, SLC4A11, SLC52A3, SLC5A1, SLC5A12, SLC60A1, SLC6A1, SLC6A3, SLC7A9, SLFN13, SLIT2, SLITRK5, SMIM24, SMIM32, SMIM5, SMTNL2, SNX22, SOD3, SORL1, SORT1, SP140, SPAG4, SPATA18, SPC24, SPHK1, SPI1, SPOCK2, SPTBN5, ST14, ST6GAL1, STAB1, STAC3, STARD9, STAT4, STK33, STRA6, STX1B, SUCNR1, SULF1, SUSD1, SUSD2, SVEP1, SVIP, SYNGR1, SYNJ2BP, SYNPO, SYP, SYT12, SYT7, SYTL1, TACC3, TAP2, TASL, TBC1D10C, TBC1D30, TBX19, TCF21, TCIRG1, TENM1, TESPA1, TEX11, TFAP2A, TGFA, THBS3, THEMIS, THRB, THSD4, THSD7A, TIPE2, TJP3, TLCD3A, TLCD4, TLN2, TLR3, TLR8, TMC8, TMEM125, TMEM179, TMEM233, TMEM255B, TMEM273, TMEM45B, TMEM52B, TMEM74B, TMEM91, TMSB10, TNFAIP2, TNFRSF14, TNFSF14, TNFSF15, TNK2, TNXB, TPD52L1, TPSAB1, TPSB2, TPX2, TRAM1L1, TREM2, TRIB1, TRIM15, TRIM2, TRIM52, TRIM6, TRIM7, TRPM2, TRPM3, TSPAN18, TSPYL5, TST, TTLL3, TTYH2, TTYH3, TUBA3D, TYMP, TYROBP, U2AF1L4, UBD, UBXN11, UCHL1, UGT2B7, UGT8, UHRF1, UNC13D, UPP1, UQCRFS1, USP53, UST, VASH1, VAV1, VCAM1, VEGFA, VEPH1, VGLL3, VPS13D, VTCN1, VWCE, WAS, WASF3, WDFY4, WDR90, WFDC2, WNK3, WNT5A, WNT7B, ZAP70, ZC3H12D, ZDBF2, ZDHHC2, ZDHHC3, ZFHX2, ZMAT1, ZMYND15, ZNF114, ZNF132, ZNF337, ZNF502, ZNF503, ZNF677, ZNF692, ZNF83, ZNF844, ZNF853

Column: Table_1.csv--regulatorSymbol
Caption: The detailed information about the modulators roles in the triples could be found in **Supplementary Table S1**  Inferred QKI modulators and triplets’ information  Click here for additional data file
Genes (1000): ABCA12, ABCA4, ABCA8, ABCB1, ABLIM3, ACAD11, ACADM, ACADSB, ACAN, ACAP1, ACHE, ACOT2, ACOX2, ACP3, ACSL4, ACSM3, ADAM19, ADAM8, ADAMTS14, ADAMTS15, ADAMTS16, ADGRF1, ADH6, ADRA2C, ADSS1, AGAP2, AGER, AGT, AGXT2, AJAP1, AJM1, AKNA, AKR1B10, AKR1C1, AKR7A3, ALDH1A3, ALDH1L2, ALDH5A1, ALDH6A1, ALPI, ALPK2, AMT, AMY2B, ANG, ANGPTL8, ANKRD29, ANKZF1, ANO1, ANO5, ANXA13, ANXA2R, AOAH, AP1G2, AP5M1, APBB1IP, APBB3, APEH, APOBEC3D, APOBEC3G, APOBR, APOD, APOL1, APOLD1, APOM, ARHGAP22, ARHGAP30, ARHGAP33, ARHGAP4, ARHGAP9, ARHGEF39, ARID5A, ARK2C, ARL4C, ARL4D, ARMH4, ARRDC2, ASAP3, ASB2, ASB9, ASPM, ATAD5, ATP11A, ATP1B1, ATP5F1B, ATP6V1A, ATP6V1H, ATP8B3, AUH, B4GALNT1, B4GALNT3, BAG1, BAIAP2L2, BARX2, BATF, BCAT1, BCKDHB, BCL11B, BCL2A1, BCO1, BDH1, BDKRB2, BDNF, BIN2, BIRC3, BIRC7, BLNK, BMERB1, BMP7, BMPR1B, BNIP3, BSPRY, BTBD19, BTC, BTK, BTN3A1, BTN3A2, BTN3A3, C14orf132, C16orf54, C1QA, C1QB, C1QC, C1QL4, C1QTNF1, C1orf162, C1orf210, C1orf226, C3, C4B, CA2, CA8, CA9, CACNA2D2, CACNA2D4, CADM1, CADM4, CALHM6, CAMKK1, CAPN12, CAPN5, CARD11, CARD14, CARD16, CARD9, CARMIL2, CAT, CATSPER2, CCBE1, CCDC150, CCDC74A, CCDC74B, CCDC85B, CCDC88B, CCL3, CCL3L1, CCL4, CCL4L2, CCL5, CCNL2, CCR5, CCSER1, CD2, CD27, CD300A, CD33, CD3D, CD3E, CD4, CD44, CD48, CD52, CD53, CD68, CD69, CD7, CD70, CD72, CD74, CD86, CDCA2, CDCA3, CDCA8, CDH1, CDH16, CDH24, CDH6, CDHR3, CDK18, CDKL1, CDKL2, CDKN2A, CDS1, CEACAM1, CENATAC, CEP43, CES3, CFAP221, CFAP263, CFB, CGN, CHD3, CHL1, CHST11, CHST13, CHST15, CIMAP1B, CLCN5, CLDN8, CLEC12A, CLEC18B, CLEC1A, CLEC2D, CLEC4E, CLK1, CLK4, CLRN3, CMTM3, CMTM4, COBL, COL17A1, COL1A1, COL23A1, COL27A1, COL4A4, COL4A6, COL5A1, COL6A1, COL6A2, CORO1A, COX4I2, COXFA4L2, COXFA4L3, CPEB4, CPNE7, CRACR2B, CREB5, CRYL1, CRYM, CSAD, CSDC2, CSF2RA, CSF3R, CSRNP3, CST7, CSTA, CTDSPL, CTF1, CTH, CTSW, CTSZ, CX3CR1, CXCL11, CXCL5, CYBA, CYBB, CYP26B1, CYP2C8, CYP2J2, CYP39A1, CYP3A5, CYP4A11, CYP4A22, CYP51A1, CYTH4, DCLK1, DCN, DDC, DDIT4, DEF6, DEGS1, DEPTOR, DERL3, DGKA, DGKD, DGKI, DIRAS2, DLL4, DNA2, DNAH1, DNAH11, DNASE1, DNHD1, DOC2B, DOCK2, DOCK6, DOK2, DOK3, DPT, DSCAML1, DYSF, EAF2, EBI3, ECRG4, ECSCR, EDA2R, EFHD1, EGFL7, EHD3, EIF4A1, EIF4EBP1, ELAPOR1, ELF5, ELFN1, EMB, EMILIN2, EMP3, EMX1, ENO2, ENPP1, ENTPD2, EOMES, EPB41L5, EPHA1, EPHB2, EPO, ERMP1, ESRRG, ETV7, EVI2A, EXOC3L1, EXOC3L4, EXOSC5, EXPH5, EYA2, F2RL3, FABP6, FAM151A, FAM171A1, FAM193B, FAM234B, FAM3B, FAM78A, FAM78B, FBLN5, FBLN7, FBP1, FBXL8, FBXO21, FCER1G, FCGR1A, FCHO1, FCHSD1, FERMT3, FGD2, FGFR2, FGR, FHL1, FHOD3, FILIP1, FLRT3, FLT4, FMNL1, FMO4, FOLR2, FRK, FUT6, FXYD1, GAB3, GABARAPL1, GABRA2, GAL3ST1, GALNT16, GALNT6, GAPT, GATA2, GBP1, GBP2, GCNT3, GDF6, GIPC3, GJC2, GLB1L, GLDN, GLTPD2, GLYAT, GMIP, GNA15, GNG7, GOT1, GPC3, GPD1L, GPHN, GPR35, GPRASP3, GPRC5A, GPRC5B, GPRIN1, GPS2, GPSM3, GRAMD2A, GRAP2, GRM8, GSAP, GSDMB, GZMA, GZMB, GZMK, H1-0, HAPLN1, HAPLN3, HAUS7, HCLS1, HCST, HDAC10, HEY1, HHLA2, HIBCH, HIF1A, HIGD1A, HIGD1B, HJURP, HK3, HLA-DMA, HLA-DMB, HLA-DPB1, HLA-DQB2, HLA-DRA, HLA-DRB1, HLA-F, HLX, HMCN1, HMGCS2, HOGA1, HOMER1, HOXA4, HOXA7, HPX, HS3ST2, HS6ST1, HSD11B2, HSF4, HSPA6, HSPB2, HSPB6, HSPB7, HSPB8, ICAM1, IDNK, IDUA, IFFO1, IFI27, IFI44L, IGFBP1, IGFBP2, IGLL5, IGLON5, IL10RA, IL12RB1, IL16, IL17RE, IL18R1, IL20RB, IL2RG, IL32, IL33R, IL3RA, IL4I1, INKA1, INPP5D, INPP5J, INSYN1, IQGAP2, IQGAP3, IRF1, IRF6, IRF8, IRF9, IRX3, ISG15, ITGAL, ITGAM, ITGAX, ITIH1, ITPR2, JAK3, JAML, JMJD7-PLA2G4B, JMY, KCNH6, KCNJ10, KCNJ15, KCNJ16, KCNK13, KCNK9, KIF13B, KIF20A, KIF2C, KIF4A, KIFC1, KISS1R, KITLG, KLHL17, KLKB1, KNDC1, KRT17, L2HGDH, LAIR1, LAPTM4B, LAPTM5, LARS2, LAT2, LCK, LDLR, LDLRAD2, LDLRAD3, LEF1, LGALS1, LGALS3, LGALS9, LGI2, LGR4, LILRA1, LILRB1, LILRB2, LILRB3, LIMD2, LINGO1, LMNTD2, LMO7, LMTK1, LNX1, LONRF2, LOXL3, LOXL4, LPCAT1, LRATD2, LRRC17, LRRC25, LRRC75B, LST1, LYL1, LYNX1, LYPD6B, MAGI2, MAGI3, MAMDC4, MAN1A1, MAN1C1, MAP4K1, MAPK11, MAPK12, MARCO, MATCAP1, MATK, MATN2, MBOAT2, MC1R, MCF2L, MECOM, MEGF6, MEIS3, MET, METTL26, MFHAS1, MGARP, MICAL1, MISP, MKI67, MMUT, MNMIP1, MOB1B, MPP7, MRGPRF, MRNIP, MS4A6A, MSC, MSH5, MSI2, MSRA, MSX1, MTCL1, MTCP1, MTMR11, MTURN, MUC13, MXD3, MYBL2, MYH10, MYL5, MYO10, MYO1F, MYO1G, MYO5C, MYORG, MZB1, MZT2A, NAALADL2, NABP1, NBL1, NCF1, NCF4, NCKAP1L, NDC80, NDRG1, NDRG2, NELL1, NFASC, NFKBID, NIPAL1, NKG7, NLGN1, NLRC3, NLRP6, NMB, NMRK2, NNT, NOD2, NOS1, NOTCH4, NOVA2, NPIPA1, NPIPB5, NPNT, NR3C2, NR4A3, NRP2, NT5DC3, NTM, NXNL2, NXPH4, OASL, OGDHL, OLFM4, OLFML2A, OPHN1, OR2I1, ORAI3, OSM, OXCT1, P2RY14, P4HA2, P4HB, PABPC1L, PABPC4L, PADI1, PALD1, PAQR5, PAQR8, PARM1, PARVG, PBLD, PC, PCDH1, PCDHGC3, PCED1B, PCSK6, PDCD1, PDE1A, PDGFD, PDGFRL, PDIA5, PDP2, PELI2, PFKFB2, PFKFB3, PFKM, PGGHG, PGM5, PHKA2, PHYH, PHYKPL, PIK3R5, PILRA, PILRB, PLA2G4A, PLA2G4F, PLAC8, PLAC9, PLAGL1, PLAT, PLCB2, PLEKHG4B, PLEKHO1, PLIN2, PLOD3, PLPPR1, PLXNA3, PLXNA4, PLXNB1, PLXND1, PNCK, PNMA2, PNPLA7, PODXL, POPDC2, POU2F2, POU5F1, PPFIA4, PPM1H, PRAM1, PRAP1, PRDM16, PRELID2, PREX2, PRKD1, PRLR, PROC, PRODH2, PRRG1, PRSS35, PRSS8, PRUNE2, PSAT1, PSMB10, PSMB9, PSORS1C1, PSTPIP1, PTAFR, PTCHD4, PTGER3, PTGR1, PTPN13, PTPN22, PTPN7, PTTG1, PXK, PYCARD, PYGO1, PYHIN1, QRFPR, QTGAL, QTRT1, RAB11FIP1, RAB15, RAB24, RAB29, RAB37, RAC2, RALGPS1, RANBP3L, RAPGEF3, RASAL1, RASAL3, RASGRP4, RASL12, RASSF4, RASSF8, RBCK1, RCN3, REC8, RELT, RERGL, RFLNB, RFX2, RGCC, RGS14, RHOBTB3, RIMKLA, RIOX2, RNASET2, RNF150, RNF207, RPL13, RPL35, RPL36A, RPS19, RPS6KA6, RSPO3, RUBCNL, RUNX3, S100A8, SAA1, SAMD14, SASH3, SBK1, SCAMP5, SCARB1, SCARF1, SCG2, SCG5, SCIN, SCN1B, SCNN1A, SCNN1D, SCOC, SCRN1, SCTR, SCUBE3, SEL1L3, SELPLG, SEMA3B, SEMA4A, SEMA5A, SEMA5B, SEMA6A, SEMA6B, SEMA6D, SERPINH1, SERTM2, SEZ6L2, SFRP1, SFXN2, SGK2, SH2B2, SH2D2A, SH2D3C, SH2D4A, SH3BGRL3, SH3BP1, SHANK3, SHROOM3, SIGLEC1, SIGLEC10, SIGLEC14, SIGLEC9, SIM1, SIRPG, SIT1, SLA2, SLAMF8, SLC11A1, SLC12A3, SLC13A1, SLC15A2, SLC15A3, SLC16A1, SLC16A12, SLC16A5, SLC16A7, SLC16A9, SLC17A1, SLC17A3, SLC17A4, SLC22A12, SLC22A15, SLC25A15, SLC25A25, SLC25A30, SLC25A4, SLC25A5, SLC26A4, SLC27A3, SLC28A1, SLC2A5, SLC34A1, SLC38A11, SLC38A5, SLC41A2, SLC4A11, SLC52A3, SLC5A1, SLC5A12, SLC60A1, SLC6A1, SLC6A3, SLC7A9, SLFN13, SLIT2, SLITRK5, SMIM24, SMIM32, SMIM5, SMTNL2, SNX22, SOD3, SORL1, SORT1, SP140, SPAG4, SPATA18, SPC24, SPHK1, SPI1, SPOCK2, SPTBN5, ST14, ST6GAL1, STAB1, STAC3, STARD9, STAT4, STK33, STRA6, STX1B, SUCNR1, SULF1, SUSD1, SUSD2, SVEP1, SVIP, SYNGR1, SYNJ2BP, SYNPO, SYP, SYT12, SYT7, SYTL1, TACC3, TAP2, TASL, TBC1D10C, TBC1D30, TBX19, TCF21, TCIRG1, TENM1, TESPA1, TEX11, TFAP2A, TGFA, THBS3, THEMIS, THRB, THSD4, THSD7A, TIPE2, TJP3, TLCD3A, TLCD4, TLN2, TLR3, TLR8, TMC8, TMEM125, TMEM179, TMEM233, TMEM255B, TMEM273, TMEM45B, TMEM52B, TMEM74B, TMEM91, TMIGD3, TMSB10, TNFAIP2, TNFRSF14, TNFSF14, TNFSF15, TNK2, TNXB, TPD52L1, TPSAB1, TPSB2, TPX2, TRAM1L1, TREM2, TRIB1, TRIM15, TRIM2, TRIM52, TRIM6, TRIM7, TRPM2, TRPM3, TSPAN18, TSPYL5, TST, TTLL3, TTYH2, TTYH3, TUBA3D, TYMP, TYROBP, U2AF1L4, UBD, UBXN11, UCHL1, UGT2B7, UGT8, UHRF1, UNC13D, UPP1, UQCRFS1, USP53, UST, VASH1, VAV1, VCAM1, VEGFA, VEPH1, VGLL3, VPS13D, VTCN1, VWCE, WAS, WASF3, WDFY4, WDR90, WFDC2, WNK3, WNT5A, WNT7B, ZAP70, ZC3H12D, ZDBF2, ZDHHC2, ZDHHC3, ZFHX2, ZMAT1, ZMYND15, ZNF114, ZNF132, ZNF337, ZNF502, ZNF503, ZNF677, ZNF692, ZNF83, ZNF844, ZNF853
